Paper: PMC8108032
Source: Rummagene, which extracts columns of genes from supplementary tables. Genes are given as human symbols even where the study used another organism, and not in the table's order.

Column: WJG-27-1973.nxml--Target_gene
Caption: as an internal reference, and served as an internal control for plasma RNA quality. S**1**  Primer sequences used in this studyS100A6LINC00312LINC00472LINC01257HMGB2RC3H2ADAMTS1SERPINE1PALD1GSTA4ACTA2GAPDH
Genes (9): ACTA2, SERPINE1, ADAMTS1, GAPDH, HMGB2, GSTA4, RC3H2, PALD1, S100A6
